Paper: PMC12356864 (part 3 of 4)
Gene lists read by software from the paper's tables and supplementary files (Rummagene). Names were converted to human gene symbols, whatever the organism studied; row order is not kept.

Column: 41698_2025_1023_MOESM2_ESM.xlsx-Additional_file_5_Table_S2-Unnamed_28
Genes (2453): CMTM5, MTCL2, LAMA5, KLHL14, KDM4B, FBXO34, ZBED3, RASSF5, SHFL, S100A4, MED1, DLGAP1, GPRIN1, MAPKAPK2, CHST9, LRRC74A, ALDOA, CNTF, CAMK2G, HSF5, RIMS2, B4GALNT4, C14orf39, C1orf210, PASK, LCAT, SDC3, CD52, ITGB5, GDF3, CYFIP1, DIRAS2, MACROH2A1, EPSTI1, INHBB, LTA, PEDS1-UBE2V1, BTK, MCF2L, PITX2, PITX1, PRDM14, CD300LD, EMX2, ZDHHC11, EVC2, RAB27A, PYY, HS6ST2, MKX, DPEP2, POU3F4, DOCK1, BCKDK, GFI1, FMNL1, DRC4, SERPINA6, RPS6KA2, CTTN, ICAM3, ANO1, LY86, COL11A2, EPHA2, CLEC14A, WNT6, SNX11, USP6NL, BRF1, RGS20, NKG7, TPM3, CD8A, TBX3, SALL1, ISCU, TTLL10, PLIN4, TIFAB, NXNL1, ZNF280B, TTC39A, PLEC, KCNJ4, IQCE, DCLK1, FZD2, FOXP1, COL25A1, AKAP12, ZBP1, SEMA4B, RCSD1, NINJ1, B3GNT3, SLC22A1, LAMA3, FBXL8, ARID3C, PSMB8, CACNA2D4, TGFBR1, LGALS12, KCNJ8, PRR5, CAMTA1, PLEKHM2, RGS10, TBX2, ZNF154, VMP1, RSPH6A, CLDN14, GPR4, ARNT2, SH3BGRL3, GGT5, DGKA, PNPLA1, SYT13, NXN, ARHGEF3, MITF, RIN2, KCNC1, OAS2, TACC2, MYO10, PLAAT2, EFEMP1, MAP3K20, AQP5, B4GALNT1, WNK2, PLXND1, ILDR2, KCNMA1, CEMIP, STAT3, PTX4, CPNE6, PNKD, TRIM13, KIRREL2, PRRX1, ZIC5, C1QL1, GLI3, CACNA1I, POU4F1, LRRK1, MDFIC, ATXN1, GRM1, ANKRD13B, CPT1A, BCL7A, MEGF6, NFIX, VGLL1, SEMA4A, CDH22, SF3B3, S1PR1, ORMDL3, IGSF9B, ART3, HNRNPUL1, LMNB2, HLA-DOA, NEDD4L, NAV1, ZSWIM1, CPNE4, GNG7, CD81, LDLRAD3, OSR1, MRGPRX2, ANPEP, OTULIN, SNX20, BGLAP, PPP1R9B, SBF1, ZC3H12D, TUT4, COXFA4L2, SKI, DUSP2, RGCC, ETV2, PSTPIP1, DEXI, AGAP1, TCTA, APCDD1L, PRPH, ZMIZ1, P2RX1, RNF166, LAPTM5, CLPS, TKT, CLIC6, TMBIM6, NOSIP, ZNF662, MXRA8, HS3ST3A1, HNRNPF, DUSP10, CFAP20DC, MEX3D, SMPD3, DMRTA2, ARID1A, ZNF318, NECTIN1, ANKH, PSEN2, DKK3, ARHGDIB, NGEF, WDR77, TMEM273, TANK, VAMP5, ARHGAP26, SLC43A2, SFRP2, WNT3, SCIMP, DAAM2, BCAN, TANGO2, HLA-F, LGR6, PRRG2, GP1BB, ADAM33, DNAH10, IL16, NCF4, DENND6B, TLE6, CADM2, CAPN6, ADAMTS10, PLEKHG5, DRC10, SLAMF8, OLFM3, CSGALNACT2, CCDC148, IL1A, BATF, R3HDML, TMOD1, GALNT2, SP140, AKAP7, KRT32, PHOX2A, AMPD3, NPC1L1, GTSF1, LAX1, HNRNPM, CCDC88C, LRRC32, HIBCH, CXCL10, SPOCK2, ADISSP, KIAA1549, CYP46A1, CXCR3, UNC119B, KCNQ1, FAM107B, DNAJC5, ORAI1, CDC42EP1, PCDHB7, AGAP2, MPIG6B, MAP3K5, SNAP47, PNPO, SH2B2, BTBD16, TOX, RGS14, COTL1, JAML, LASP1, FGF17, RTN4RL2, ZNF878, RUFY4, MEIS2, SPI1, CCL28, AGRN, SH2D3A, ESYT2, TMEM171, SLC22A15, KLHL29, CHLSN, ZNF425, CLOCK, FSTL3, EMX1, HEXD, INHBE, GGA3, SLC38A2, EBF3, EHBP1L1, MRC2, NCALD, ANKRD33B, SNCG, NPR3, FOXA1, DECR1, AKNA, IQSEC3, ENOX1, SH2D3C, CYB561, VWF, CFAP100, NCKAP1L, MYOZ3, ABCC1, SRL, COL2A1, NBEAL2, CCR7, ITGB2, SIX3, GPR150, FOXO1, ZNF541, GPR39, DLG4, ZNF212, RNF4, DLX5, MFSD12, WIPF3, BPIFA2, WIPI2, SYT12, SLC15A4, TNIK, KIF26B, NFE2, PTCRA, APOBEC3H, CD3G, LOXL1, ANKS1A, C10orf90, SLC66A1, EHD4, PFKFB3, ZNF385A, FEV, HOXD4, CDK18, ASGR1, ZIC2, NCR3, FGD5, KCNG3, NIN, LDLRAD1, PPP1R16B, IL2RA, GPC5, CCDC88B, CTSA, SLA2, SDK1, TYROBP, KIF6, CPA3, TAP1, SCUBE1, SH3PXD2B, IRX6, PATE3, CMTM2, GDF1, CASS4, KCNK5, NFKBIE, PSD4, UBXN11, PAG1, PTPRC, CYS1, TEAD1, AVP, DENND2B, FES, VSIG2, PCDH19, CAMKK2, DNAJB6, PDIA4, GCC2, CASP10, MNX1, GHRL, BSN, DST, CYTH1, KCNH5, HES2, SLC7A10, GCK, RBP1, ACAP1, MNMIP1, CFAP43, NAPA, NDUFS8, MYO1G, COL4A2, RFX8, TRIM29, CDKN2D, TBC1D20, PLEKHA4, AQP1, RFTN1, ARHGEF10L, MACF1, CPAMD8, TLX3, SCT, GAMT, SDCCAG8, UXS1, ARHGAP45, CCL25, ABCG4, IL19, WAS, TMC8, CXCR5, RBCK1, EPHB2, PLA2G4A, VAV1, MLIP, ITGA2B, NXPH1, EREG, MS4A4A, ACOT8, ZYX, GOLIM4, GASK1B, CACHD1, B4GALT4, MSRB1, TNFRSF1B, LPXN, E2F3, ZNF672, RBM33, SLFN12L, RHOG, PDE1B, CYTH2, PTDSS2, ARHGAP25, NKX3-2, SGPP2, CD8B, ADAMTS13, SPINDOC, ESPN, CFAP52, IL6R, TRMT1, C22orf39, GRIK3, RIIAD1, PPP1R18, PIGR, PPFIA1, CD244, PPP6R1, TRIM36, ADD1, OVOL1, HOXC6, ATG4D, ZSCAN16, NRG2, TRIM2, TP73, PRRT1, P2RY14, BST2, FAM228A, CBARP, COLQ, PAPOLB, MAST3, ARHGAP9, ARHGAP22, GCKR, INPP4A, RPTOR, SYN3, RUNX2, SMAD3, ZDHHC14, F2RL3, FOXK2, LSM2, KLHL21, NUP210, HOXA1, HOXC10, PRKCZ, ZNF598, SEMA7A, DNASE1L3, NFAT5, PCDHB16, TSNARE1, BCOR, IFIT3, SERPINE1, CHD9, ATP1B4, FAM53B, UROS, CYP26C1, UGCG, RFX5, COMP, MUC17, APOBEC3C, ATP8B2, ARPC2, DACT2, REEP4, TRAF5, RTP5, PI16, RASD2, BTN3A3, KSR1, SPIN1, BICDL2, ESRRB, PDCD1LG2, EBF4, LBP, CLEC2D, GRIN2A, SHOX2, PLAT, PLCE1, NKX2-4, CKLF, PRDM6, LOXL2, PBX2, NR4A2, P2RY12, CIROZ, C19orf38, SHH, ABCB1, SYCE3, HECA, SURF4, GPR37, TEX19, MMRN2, GRAP2, JPH4, RNF216, HID1, HSD17B14, FANCE, RAP1A, CACNA1C, CYTH4, FRMD4B, CPEB1, TTC7A, MIDEAS, MAP2K1, KPTN, CFDP1, PRRT4, GFI1B, CD247, LEF1, HOXC4, SLC16A3, FHIP1A, METRNL, CX3CL1, TNFRSF11A, CTNNBIP1, SCOC, TMPRSS6, KANK2, BTG4, RASAL1, SLC10A4, GALC, PCDHGA4, PRICKLE1, CELSR1, SRRM3, ZBTB12, ZNF709, NIBAN3, TTC28, SULF1, CA3, HAVCR2, CD34, RAC2, TIPE3, CDH17, MEST, HLF, PCDHGB6, CPED1, TREML2, CHIT1, CDC42EP3, GPRC5B, SLC11A1, AKAP13, GATA3, WRAP73, BPIFB3, HOXA9, LRRC47, SHQ1, KLF13, DENND5A, RBFOX1, TNFAIP8, SLC38A10, S100A5, PIM1, AGFG2, CDON, ATP11A, NKX2-5, JDP2, PMEPA1, IL22RA1, SCFD2, SAFB, ANO8, RIPK4, DOK3, PER3, LMTK3, B3GNT6, UBASH3A, PARP14, HBEGF, MFAP4, SPINK5, ZNF648, DAB2, LIF, WWTR1, AP3B2, MYO3B, ITGAD, SPIRE2, PXN, ARID3A, BEND4, HOXD8, WDPCP, TMEM150B, HABP2, BORCS8-MEF2B, CNGA3, TEKTL1, PIK3R6, STX1A, CDH20, CD7, ITPKB, HTR1B, IGLL1, RBM28, ARHGEF4, TESC, C9orf78, CORO1B, HOXD12, IFNAR1, CRAMP1, CEACAM6, KCNQ5, CDC42BPB, GNGT2, MSRA, PTPRCAP, IKZF2, GRM5, CA5A, FXYD2, FER1L5, EPS8L2, B2M, LTBP3, ASB2, C1S, ANKRD13D, CLTCL1, MGARP, EMILIN3, GSG1, GRTP1, PNOC, RERE, ITK, MCEMP1, FPR3, RUSF1, PLEKHB1, CYTIP, TAFA4, GET1, NKX2-6, EYA4, PRIMA1, GABRD, CACNA1D, ECE1, PPFIBP2, MT1H, DEGS2, TIMP2, SELPLG, WTIP, AXIN1, HIPK1, TPH2, TMEM140, COL5A1, ST3GAL1, CLIC1, PEAK3, USP20, CBX2, SPG7, TRIM63, DSC2, GPR68, RIPOR2, ERG, LTK, ARHGAP8, MGLL, LRRN4, ZNRF1, GRP, PPFIA3, ATP6V0A2, CASZ1, WFDC1, WDR1, PNMA8B, TEX26, DLX1, VANGL1, TBC1D22A, ERI3, XRCC5, WNT7B, HCST, HIC1, CCL23, NCR2, PC, TPCN1, LPP, LARP1, SLAMF1, BMP7, HR, GARIN1B, FNBP1, VWCE, GNB5, KCNAB2, CMTM7, APOC4, MAPK8IP2, PDZD2, METTL24, RBMS1, SIX2, EFHC2, SPNS3, SMOC2, CTNNB1, ZCCHC24, CCDC149, NLRC3, MDFI, WNT4, KLHL40, CCL24, PTGIS, KCNS1, CCL22, STAB1, ETV7, ANTKMT, MAFG, CDKN2B, GFRA3, CDYL, TAL1, TESPA1, MCRS1, QTMAN, IL1B, PIK3IP1, OSBPL5, BCL2L11, EVA1B, KRT83, DBNDD1, TBPL2, HIVEP3, ZSWIM3, KCNS3, TSLP, BIN1, MAD1L1, PCDHB5, IGF2BP3, CHST2, BARX1, CSF1R, SPN, ZNF668, KAT6B, MTFR1L, IL38, KIRREL3, SIM1, ISLR2, ARAP1, ACR, CELF4, FGGY, GSC, KIF2A, PCDHGB4, SLC9A3, CCDC85C, RFX4, MYF5, CNTFR, CSF2, CRABP2, CLSTN1, C2CD2, MAML3, CCDC70, SLC17A8, PCDHGA1, NRXN2, TLK1, DMTN, LYRM4, NPAS3, SLCO3A1, SP7, STAP2, BCAT1, ALX4, CUX2, CD96, SIX6, CRABP1, C17orf107, RBP5, CCDC27, HSPG2, DYNAP, ANKRD23, DUOX1, RASGRP3, UTP4, CNOT6L, PAX8, SLC8A2, RAMP1, DUSP3, CCL17, BTBD19, NEURL1, GRIK2, NOTCH1, MPPED1, RADIL, EBF1, EPHX3, KREMEN1, KCNK18, MGAT1, ELL, SYNJ2, LRP1, SCML4, IL25, DRAXIN, GCH1, TIPE2, MIB2, MGAT4B, ARFGEF3, HSD17B8, PRKRIP1, ALPK3, DHRS9, HELZ2, KALRN, SH3TC2, UST, SLA, TTYH2, SUFU, IRF1, HOMER3, TFAP2D, OTX1, TMEM144, PRKAR1B, TNFRSF8, TGFBI, CDKN1A, ZBTB2, TMEM132E, RHBDF2, SLC22A6, CD80, CHRNA9, L3MBTL2, GPR20, EXOC3L4, YDJC, TNF, IRF5, NR5A2, SLC23A2, ROPN1L, USP2, HLA-DPA1, EMP2, DCHS1, SCARF2, MEIS1, RASIP1, PRAP1, AHRR, DCUN1D1, PTPRU, RPS6KB2, TMEM163, C1orf21, LHX6, CDH3, GUCD1, LPCAT1, PDPN, FHAD1, BRPF1, NLGN2, SP140L, KCNB1, PANX2, CACTIN, ANK1, GPC4, STAMBPL1, FAM167A, TFAP2B, RNF44, ROBO3, REN, ZBTB7B, RAB11FIP1, CA7, MLKL, ALS2CL, ADGRG5, NCKAP5, PLEKHN1, UCN2, SBNO2, ZNF132, S1PR5, WWC1, NMRAL1, CPEB3, ABCB6, SH3PXD2A, CD3D, BAALC, SLC47A1, MYPN, ADD3, ITPK1, ARRB2, CHRM4, ZCCHC4, RAB20, CLUL1, KBTBD11, ACSL5, DENND3, PTGER1, CTNNA3, EHD1, ARMC9, VAX2, CLU, HK3, DIP2C, PLEKHA2, SEMA4D, ARF5, ABLIM2, SERPINA5, TRERF1, FYN, FAM120B, KLRG1, HOXA13, EPHA10, OGDH, WWC2, STRA6, KCNIP2, F9, LMO2, ZNF608, PRDM8, GMFG, UBA3, TCF23, ITIH1, PROCA1, PEBP4, BPI, SPG11, STING1, TFAP2E, BIN3, SLC6A20, PITX3, KCNA3, IL10RA, ALOX5, CIMIP4, NACA, CCR5, CCM2, SORT1, DHX58, KIF1A, GATA6, MVP, PODN, TFCP2L1, BANP, UNC5A, RTL4, ROR2, COPG1, DYDC2, HPCAL1, ARHGAP30, PADI2, APBA1, GFOD1, FILIP1, NECAB2, CLN5, NEDD9, TWIST1, DQX1, CD3E, CYBC1, UBTF, FAM110A, CLIC5, S100Z, TNFRSF4, SPRY4, PLEKHA6, NOTCH3, SCHIP1, ZFHX3, POU2AF1, IFT140, CEP85L, CSK, MEOX1, NR2F6, USP36, DTNA, AMZ1, SLC39A11, SRC, ADGRL3, PSORS1C1, PAQR4, HIVEP2, EPHA4, NOX4, ZDHHC1, RD3, TMEM198, HHIPL1, PDGFB, ATP8B4, ASTN2, NTHL1, IL4I1, PNP, RASGRF1, CFTR, ZNF862, AKT2, PLCB2, ECE2, PPP1R16A, SMOC1, RORA, USP43, GNAQ, KLHL6, USP25, TRIM26, CHCHD6, MYF6, SERPINB9, FBXO11, TNFRSF10A, PALLD, PTGER3, SARDH, ITPKA, MYO1D, GLRX, TMPRSS2, ALPL, HRH3, CD55, FERMT3, NTSR1, CYP2S1, HM13, CRYBB3, CSNK1G3, VPS13D, CLMP, DAGLA, CRIP2, ONECUT2, FAM234A, CRISP3, GIPC2, PLCL2, MFAP5, EPHA8, CCNI2, SNN, DOK7, CRIPTO, HLA-E, POLA2, RAET1E, FNTB, LENG8, RAPGEF1, RASA3, DNAH17, CCDC69, RAI14, CCDC92, SLC4A3, SACK1H, CNIH3, SDF4, NPPC, TG, ITGA11, BHMT, CDH15, CLMN, SNTG1, MAP1LC3B2, SP5, KIF1C, DHX34, HLA-B, PRR16, CDHR2, C1QA, GBX1, PHTF2, ACP5, RHOF, UCKL1, NRROS, FBXL4, CRLF1, CCDC40, PDE4B, UBE2V1, HDAC7, ARPC1B, RBM19, CLMB, ZFP42, B3GALT4, CNN3, RARA, TOGARAM2, KL, LMX1A, CDK3, LYL1, EAF1, EPHX1, RUNX1, UNC93B1, ADRB3, CD93, CCL5, NFATC2, SETD1A, CORO1A, HMHB1, SERPINA3, RFX1, TMEM8B, NUDT14, C1QTNF5, FANCA, GPR65, NCOA4, SLC29A4, LMBR1L, DAPK2, BARHL2, MYCBP2, FOXN3, CAMSAP3, MX2, SUGCT, LRRC8D, LRRN4CL, ADCY9, BTLA, PRDM16, PLXNA4, COG2, TLE1, CD79A, ADCY2, APOBR, MSX2, TTC19, RCAN3, KCTD7, PLAAT4, FILIP1L, BIRC2, KRT12, WNT2, RHOD, RAB8B, GATA5, AGO2, CLN3, EPN2, LTC4S, EVI2A, FBXL18, TRAF3IP3, TTBK1, RNASE6, CLDN15, WARS1, CARD8, ZNF710, WDFY4, ADORA2A, GRN, BAHCC1, MKLN1, IGDCC3, PYROXD2, FAM110B, KLHL33, RALGDS, TADA3, ASB8, HMX2, SCARA3, HLA-DPB1, YIF1A, NOP14, RINL, STK10, CCDC152, LCK, ARHGEF10, NFAM1, LIME1, WDR46, WDR37, ARHGAP24, ARHGAP15, SIAH3, FKBP5, KCNK2, PRF1, NAA16, CXCR6, GZMA, ITGAL, KIF3B, MACROD1, HS6ST1, PTPN14, HAND2, NRIP3, MATN4, PLXNB2, MACC1, LPAR1, CD6, NUGGC, DNAJB2, ADAP2, MEF2D, ITM2C, SIM2, CBFA2T3, CERS2, PCDHA4, SH3TC1, TEAD3, LIMK1, YIPF5, OLFM2, PAQR5, ACRBP, LIMD2, SH3BP4, ZNF697, PLCG2, RAP1GAP2, PRSS27, C3AR1, TBC1D2B, SMAP1, SUPT3H, CLSTN2, ACY3, PLEKHG7, AMPD2, GLB1L2, FAM222A, ARHGEF11, MMP2, FHOD3, ZBTB20, RASL10A, SLC8A3, WFDC8, KCNK9, ADAMTSL3, ABLIM1, SGMS1, LRRC25, TEPSIN, S1PR4, LHX2, MYO1A, EVX1, FBRSL1, ARIH2, GRK2, FLI1, PKP3, NLK, LRMDA, PKHD1, DISC1, PARP15, MS4A1, TGIF2, TASL, SLC2A6, GPSM3, LHFPL2, COLEC12, SUSD5, STK33, IL32, CD82, GYPC, RIPOR1, RPH3AL, TPST2, CUL3, AGTR1, TRIM61, PTPRS, SH3RF3, BCL2, IGSF21, PAPSS1, MBP, ITGA5, FHL2, EPS8L3, SNX29, DGKZ, RELT, IL31, TOLLIP, TSPAN14, FGFR3, CD4, FZD5, MCPH1, LDLRAP1, IRAK2, SLC17A7, LFNG, TRAF3IP2, NDUFS6, SUSD6, NPTXR, NMT2, SPARC, RBP7, CASQ2, VAV2, MUCL3, PLEKHJ1, DAB1, IKBKE, FAM78A, LMO3, ROBO1, CDX1, FOXS1, ZDHHC18, FLNB, CROCC, TSPAN1, HTR7, NKAIN3, DENND1C, GP5, OGFOD3, ADGRD1, WNK4, CCDC137, FCHO1, CD44, ARMH1, SLC2A5, PYCARD, MMRN1, STRADA, ANKRD11, EVI5L, KDM2B, FCER1G, PCSK6, RNF183, CUTA, TBC1D10C, MAGI2, SSBP3, ZNF365, PHRF1, LRRC43, PDGFRB, NINJ2, ECEL1, PLVAP, KLHL36, TRPM4, C1QTNF4, PAX3, XYLT1, SMAD6, C1QL4, DCBLD1, TXK, PRDM2, ITGAM, PPP3CC, HCLS1, ADCY6, R3HCC1, TNFSF8, PKNOX2, MYLK4, ZBED2, PADI4, TGFBR2, NXPH4, EFR3B, DUSP29, TLR9, TLR5, CAPN3, PKN1, ICAM4, NCK2, FHDC1, SGIP1, CX3CR1, TNS3, HTT, ZBTB47, NR2F1, CD160, GJA3, TTF1, DAB2IP, MSX1, C1QC, TPD52L1, PAX9, PGLYRP1, CD86, ATG4B, SDE2, USHBP1, TNFRSF25, REC8, DTNBP1, CTIF, GJB6, ROM1, SPEG, CD53, FBN2, RBM20, SLC26A4, DOCK11, LRRTM4, CLDN10, F10, PARP10, TBX6, MED12L, EFEMP2, FKRP, TCF25, CSNK1G2, SAXO5, C2CD4D, CARD11, PTPRN2, GALT, BNIP3, PARP1, MPRIP, ANKFY1, SRRM4, F2R, SH3BP5, LIM2, GGA1, PLPP2, PCDHGA5, FBLN7, GJC2, TMIGD2, TMBIM1, PRDM13, SVIL, DSTYK, RGS12, ESAM, TRABD, TPCN2, ADPRHL1, ERBB4, SOX13, DNMT3A, PARD3, ALOXE3, ALDH16A1, DIS3L2, ANXA11, AMBP, BACH2, RXRA, KLHDC7B, KIAA0040, EVA1A, SPOCK1, DYSF, ZBTB17, EMCN, GALNT16, MPI, ANKS1B, RPS11, LAT2, CAPN2, CCDC81, TAGLN2, ARSD, P2RY11, ZAP70, RASSF1, GABRG3, MCOLN3, USP30, MB, ARAP2, IL18BP, CD28, IGFLR1, LRRN1, LOXHD1, PAX6, MICB, SOBP, MAP3K6, FGR, ZNF609, R3HCC1L, PAPLN, GCSAM, ZIC4, VPS26B, COL13A1, SERPINA10, FRMD8, DCK, TXNRD2, DRC11, LHX9, TSPOAP1, ZEB2, CUL9, GPR146, CD27, GIPC1, KLHL26, NEIL2, ALDH3B1, HRK, MYO1C, ATP8A2, NHERF2, AFF3, SEMA6B, WDR81, STK4, ABCB10, SMURF1, TGFB1I1, SLC11A2, PTCH2, CD226, MYO15A, THSD4, FBRS, CYP8B1, EHMT2, DLX4, GDNF, SEC14L3, PKD1L1, ARHGEF17, MAP4K2, TC2N, RBPJL, MSI2, TOR4A, ITGB7, MAGI1, TMC6, SCARF1, PAK3, GATAD2B, PDGFA, CXCR2, INPP4B, SHE, MADD, CD58, TBXA2R, RBPMS, ERC2, COL4A1, CMTM1, ALX3, CHRNE, ITPRIPL1, MSI1, TRIO, CDK11B, TOP1MT, LHPP, NLRP1, HOXB5, SNX30, PITPNM3, IL17RA, TBX4, SKAP1, FGD2, LETM1, SEMA6A, RBL1, PCED1B, RBFOX3, SLC16A8, AGPAT2, GATA2, TRPM5, ZFPM1, IL2RG, PPAN, DNMT3B, HDAC11, CD40, GRK6, ANXA6, SP9, CD19, ATP6V1B1, FOXR1, CIB4, IL36G, CLDN19, FLT4, CD209, MED29, CFAP97, LAMC1, ZDHHC24, TTYH1, LDLRAD2, DERL1, RUNX3, MFNG, UBA7, SERPINB7, KCNK17, BMF, BCAR3, IL1RN, VARS1, ASAP2, VOPP1, RHBDL3, NCLN, SLC6A7, NFATC1, IL31RA, ERAS, CSTPP1, COL23A1, APLNR, CCND3, DIXDC1, STAT5A, MAP4K1, FOXF2, ANP32A, SOD3, GLRX2, PAK1, NRP2, SYT9, ITGA4, CRISPLD2, PCDHGA3, GABBR1, RAB3IL1, ADGRG7, MAPK8IP3, SLC22A8, CXXC5, S100B, TENM4, BRDT, PILRA, UCP3, DTX1, FNDC4, ZBTB32, ABHD18, KCNQ4, CAV3, PLPPR5, CCDC174, DRD4, SLC9A1, TBCD, DUSP4, SLC51B, ARAP3, LRRC41, SYNPO, HOOK2, NRN1, BRS3, MYH14, ARHGEF2, CHD7, GNB3, PAPPA, E2F2, STK40, CLPB, CTLA4, IGSF9, DYNLT5, HPN, GP9, RASGEF1A, VNN2, AHNAK2, JARID2, DUOXA2, FZD4, ACOT7, MOB3A, FGF19, CCDC116, TIAM2, KIAA1217, FAM124B, BUB1, PDLIM4, PLCD3, DMRT3, TIPARP, APBB1, CACNA2D3, LRP5, IFFO2, ALPI, BIN2, PIK3CG, SEMA5B, IKZF3, INPP5D, PLXNA1, PIK3R5, AAK1, PLEKHH1, CYP26A1, TMPRSS4, CEACAM16, HSF4, MAEA, SRGN, HLA-DMB, IL2RB, ADRA1A, SAMD4A, PTPRJ, SIT1, CTXN3, RAB6B, C22orf15, TOM1L2, DOCK9, TBC1D8, USP7, MTARC1, LRRC27, ZC3HAV1, GYG1, NR1H4, NOS3, PRKCE, CLCN7, CYGB, FOXD2, VWC2L, ZFAT, TRIM59, TNXB, EPB41L1, RPS6KA1, C11orf21, BLCAP, LYN, RAB42, HOXA11, PTGER4, MAOB, PRDM11, SH3BP1, MYO16, GRIA3, FRMD4A, CTDP1, SOX7, ZNF497, LST1, LMTK2, CMIP, IZUMO1, WNK1, RBM38, PIP4K2A, CNST, SIPA1, ARVCF, NPY, TAPBPL, SPTBN1, CELSR3, CD300LG, SLC7A4, CCDC33, OXER1, SLC75A1, SPATA18, SLC37A2, BNC1, PPT2, TSBP1, ADGRL4, FGFR2, MYLK2, CHST7, JADE2, TRAF1, TP53INP2, EEIG2, SEC24C, ST6GAL1, CRELD2, STAP1, SEC31B, ST6GALNAC5, RECQL5, WNT10B, IRX4, CA6, U2AF1L4, STK16, LGALS2, COL12A1, JSRP1, STC2, CXCL2, EDEM1, SAMM50, COL9A1, ADGRG1, LAG3, OTUD7A, NHSL1, SLC6A1, MORN3, GADD45A, FOXG1, ONECUT1, POLQ, TPT1, LCP2, TNK1, RGL3, PDE6A, LSP1, FNDC1, ETV3L, INPP5A, GRB10, EP400, SEZ6L2, DOC2A, RAD52, HOXC13, JCAD, NLRC5, RORC, DSCAML1, NTN1, MAP3K14, PLXNA2, LLGL2, FAM181B, CHST12, FOXP4, FBXL13, SLC25A34, CYSTM1, TBC1D14, TPGS1, ASIC4, CD36, PLEKHO1, CAVIN1, KRT2, ZDHHC22, C1QL3, NSMF, HTR2A, PIEZO1, CAMKMT, RASSF2, TGFB1, ATP2B2, SYT7, TMEM240, ITSN2, PIK3C2G, TNS1, PAX7, ITGAE, IFITM1, PTPN7, STX2, STK32C, WDFY1, ALOX5AP, DIABLO, IL12RB2, MAST1, PROM1, PCDHGC4, IGFBPL1, KLHL23, PHLDB1, KLC1, RGL4, RNF39, GUCY2D, N4BP2L1, STXBP4, FARP1, CYTL1, CYBA, LVRN, OVGP1, CRYBB1, SAMD10, PRKAR2A, PHETA1, USP3, ZMYND10, RAI1, SORBS2, PTPN6, ADAP1, NFIC, ABCA4, AQP4, ADORA1, USH1G, BID, APOD, SYTL3, CASP7, PACS2, KRTAP2-4, CD5, AIF1, CCR6, SCN1B, ZNF395, AKR1D1, FMNL3, SMG6, DOT1L, NR2E1, MEGF11, APOL6, KCNN3, ITCH, PSCA, COL26A1, TSPAN32, CYFIP2, CTDSP2, TNFSF14, KCTD5, GPR132, TBX15, ZIC1, FBXL6, SLC5A9, NBEA, TRIM71, XXYLT1, TGFBR3, PHF21A, SYNGAP1, GRB2, TMEM181, ZFHX4, DEDD2, OSBPL6, PIK3R2, PIK3CD, TNIP2, DOK2, PRKG1, ZPBP2, CD79B, NFE2L1, DNAI1, B4GALT3, AKR7L, PDLIM2, DLX2, FBXO36, C6orf132, GPR176, SPDEF, GCNA, EIPR1, PYM1, ZBTB16, CPNE5, GNG12, EIF4E3, COLEC11, NAALADL1, KRT16, CAPZB, SLC35H1, BFSP2, CAMP, APOC2, SFTPA1, BEAN1, MGAT5B, PKLR, EOMES, NCOR2, CNR2, PRKD1, PNPLA7, NEURL1B, CMSS1, TBR1, CBFA2T2, CYP27C1, EFNB2, RAP1GAP, LTB, PDE4D, TRIM15, GUCA1A, VWA5B1, AP2A2, ST6GALNAC3, WNT5A, NSMCE1, SERINC2, RNF213, MAP4K4, FCMR, SH2B3, ACSL1, NEFM, RNF167, CLNK, PLEKHH3, HRC, IWS1, PITPNM2, COBL, ESRRG, PDIA6, KDR, PACSIN3, TRPV2, VAMP1, RTN4RL1, FGFRL1, HDAC4, GJB2, TBX21, BAIAP2, AUTS2, JAKMIP3, PLA2G2A, GDF6, CAMKV, HOXD3, ARHGAP27, NKX2-8, DHRS7, CCDC57, PDX1, FTO, PIP5K1C, SOAT2, TOPAZ1, SHROOM1, SP6, HNF1B, CARMIL1, PATL2, FAM124A, CYP1B1, DLL4, ZBTB38, AQP2, NTNG2, GAS7, IL1RAPL2, CD22, CWH43, OSM, GOLGA3, SMTNL2, SIGIRR, EVL, PARD3B, KCNK4, C12orf42, BTG2, ACSF3, NACC2, STK24, GLB1, CXCL3, GNAI2, TLN2, NEK6, ZCWPW1, CAVIN2, SLC30A8, RASGRP2, PPFIA4, HLA-DMA, NR2E3, TGM5, SORCS2, BANK1, COL27A1, GRK5, FGL2, PLEKHG1, RNF220, PNMA2, PCGF5, NCCRP1, HIPK2, RASGEF1C, HVCN1, ZCCHC14, OXNAD1, TRIM4, TSHR, IL34, PLEKHA7, RGS19, CILP2, IFRD1, SH3BP5L, TMEM131, CD101, PRDM10, FSTL4, GIGYF2, TECR, TSPAN4, ILDR1, ARRDC2, HHEX, ASAP3, NPAS2, RETREG1, ZFYVE28, VWA7, MPPE1, B4GALT7, PPP2R2B, TRIM69, SLC15A3, WNT5B, PARVA, TMX1, DNASE1L2, STOM, ZP3, PPAN-P2RY11, HNF4A, IL17RE, LAT, BIRC7, GZMB, VGLL4, RNF175, NEURL4, UHRF1, NANOS2, PLA2G2F, EIF3K, SYNE2, MAFK, SPATA13, DLX6, BCAR1, SLC7A14, ARID5A, STIM1, LMX1B, TTPAL, UBAC2, GRK7, SH3BP2, GRIN2D, METAP1D, FSD1, P2RY2, CEBPE, PPP1R13L, SUCLG2, ZNF804A, TMEM121, OTP, SLC12A7, NKX6-1, ZNF791, NEBL, SEMA3B, FBLN2, TRAM2, WIPF1, MAPKBP1, ZNF384, VTCN1, RALGAPA2, ANKRD24, CNTN5, APLP1, TRABD2A, TNFRSF10D, HTR6, PARD6G, TPRA1, PEG10, ANO2, ST8SIA1, ARHGEF16, HERC3, OR6B3, EFHD2, KLF16, CABIN1, SRCIN1, DNAJB13, SORL1, SALL3, EPS8L1, PLAC8, CTC1, KLHDC8A, NUAK1, CRTC1, CDH1, KCNJ5, PPP1R1C, ST8SIA4, MTSS2, TCL1A, TSPAN5, ITGB4, IFFO1, COL7A1, NR5A1, SIDT1, ABI3, JAK3, CDH23, C16orf54, IL27, FYB1, PRAM1, SHANK2, NR1H3, PACRG, SASH3, ARHGEF7, TMEM51, TNN, TACC1, PRTFDC1, TEN1, TBX1, APLP2, CFD, SVOPL, THAP4, RNASEH2B, GCM2, ARL5C, SLC22A16, UBR4, CNIH2, KANSL3, RAPGEF3, SLC38A3, PPM1M, CTSZ, CCRL2, CDC25B, KIFC3, PAOX, TMEM63A, PPM1H, TCF7

Column: 41698_2025_1023_MOESM3_ESM.xlsx-Sheet_1-Gene
Genes (846): HLA-B, GAL3ST4, DDX60L, FYB1, APOL6, CXCR3, FNBP1, HLA-DPB1, TLR1, RUNX3, PSMB10, ITGB7, RAB37, GBP2, RAB8B, SNX20, ADAM8, PSMB9, BST2, FCRL2, LAMP3, BIN1, LRRC25, IFI27L2, LTB, POU2F2, CD244, CD2, ASB2, BTN3A1, SLC8A1, CXCL13, GAB3, NCF4, TNFAIP2, CD74, PRKCB, CCR7, CCR1, CSTA, CCL18, PAPLN, CLECL1, GZMB, LCP1, CIITA, APOL1, PATL2, C16orf54, PRAM1, IL18BP, FLI1, PLSCR1, SEL1L3, AKNA, ZBED2, GPR183, LGALS9, TRAT1, FCGR2A, IL6R, FCER2, EVI2A, PLXNC1, CHST2, GTSF1, FGD2, LPAR5, CD8B, PPP2R2B, SEMA4D, HERC6, RPS6KA4, ADAP2, LTA, SLC38A5, BATF3, LILRA6, ARAP2, IL18R1, HLA-G, SELL, IKZF3, CTLA4, RASSF2, CCR2, ICAM2, OASL, CCR8, TNFRSF17, C1orf162, SIGLEC1, STK17A, MERTK, SIPA1, FCRL1, SNAI3, SLC1A3, TMC8, LCP2, TNFRSF8, CMKLR1, NMI, FCRL6, CYBB, HMOX1, CYTH4, SPIB, ST3GAL5, TNFSF13B, GPNMB, STK10, HLA-A, RASSF4, TNFAIP3, C1QA, TNFRSF4, GIMAP7, LAP3, PRKCQ, EPSTI1, TNFRSF1B, NLRP7, PRF1, CD14, LY86, TLR6, MNDA, TMEM156, CXCL11, SOAT1, HSPBAP1, RCSD1, BCL11B, MILR1, OSBPL3, LY96, ARHGAP22, ARHGAP9, TMEM176A, EFHD2, SLC15A3, IL16, STAMBPL1, CGAS, CCR4, TLR2, VNN1, ETS1, IL15, PDE3B, ZNF215, ISG20, NFAM1, DISC1, CPNE5, IL32, CDC42SE2, STAP1, APOBEC3G, DOCK10, APOC1, CLEC2D, IDO1, EMILIN2, SH2B3, STK17B, PRDM1, CAMK2D, AP1S2, TNFSF9, TSPAN11, TIGIT, RENBP, LRRC8C, ZAP70, PCSK7, GYPC, CASP4, CRTAM, S1PR4, SIGLEC10, CD1E, DPYD, FAM78A, DDX60, IFIT5, FGR, HCST, ITGB2, CYTIP, TNFAIP8, CD1C, UBE2L6, CD40LG, FGL2, RUFY4, MYO1G, FCRL3, MZB1, TRIM69, ACAP1, GMIP, PLBD1, CD180, SH2D1B, NFKBIE, IFI44, CPVL, FOLR2, CLEC12A, HS3ST3B1, GPR174, SLC17A9, TRAF3IP3, ZC3H12D, RASGRP3, XCL1, TAGAP, SIGLEC14, STAB1, PTPRC, PRDM8, GPR65, PARP14, LST1, CASP10, SNX10, ARHGAP45, RASSF5, KLHL6, TNIP3, TLR10, LILRB3, CSF1, ADA2, FASLG, IL10RA, IL15RA, ADA, MAP3K5, UBASH3A, GRAP2, HCLS1, ITGA4, IFI44L, CCRL2, SIGLEC7, ACY3, CCL19, TXK, ANKRD44, APOL3, BCL2A1, LILRB4, IRF4, IL18RAP, GRAMD1B, LIMK1, DOK2, GM2A, KCNJ10, DGKA, CSF2RB, ADPRH, APOBEC3H, LILRB5, CTSW, VCAM1, MCTP1, PTGDR, TXNDC5, PAG1, DENND2D, BTK, IL3RA, MCOLN2, SECTM1, TAP1, UNC13D, TRPV2, SLAMF8, PDE6G, AMPD3, CD69, HLA-DRA, IFIH1, GZMK, TRIM21, INPP5D, MS4A4A, ABI3BP, CD8A, SLC16A3, DOCK2, BCAT1, LCK, MICAL1, CARD11, CD5, CXCL9, ADAM19, TBC1D10C, PDCD1, SH2B2, CCL5, LY75, SRGN, P2RY6, CD22, CHST12, CRLF3, CASP1, MAF, SH2D1A, EXOC3L4, RAP2B, APOL2, ITK, DENND3, ALOX5, SPI1, MX2, KLRB1, TTYH3, FPR1, F5, IL2RB, ZBTB32, SPOCK2, CD79B, GZMH, LAIR1, MBNL3, GIMAP2, WDFY4, FCER1G, GPR84, EOMES, GPSM3, BTN3A2, GIMAP1, SLC2A6, SERPINA1, HLA-DQA2, PDE4B, SASH3, ADCY7, IPCEF1, NLRP1, KLRD1, IL18, PTPN6, KIF19, IFI16, GBP4, ACSL4, IL12RB1, VAMP5, SERPINB9, GPR18, HK3, TOX, ADRB2, CCL2, BATF, RIPOR2, RGL4, RNF166, PNOC, HERC5, TNFRSF13C, MBNL1, CSF1R, STAT2, LAX1, RGS18, CD300LF, LILRB2, TIMD4, CLEC7A, HVCN1, AIM2, KCNAB2, VSIR, TNFSF14, TRIM22, TNFRSF25, BTLA, HLA-DQB1, CD38, PTAFR, AIF1, C11orf21, IGFLR1, TNFSF8, SH2D2A, C1QB, CD53, PDCD1LG2, CTSZ, HLA-C, C2, FCGR2B, CALHM6, CD247, VASH1, TCL1A, NPL, CNR2, TIFAB, CXCL10, ICAM1, RAC2, CYP2S1, RTP4, PPM1K, CCL13, SLCO2B1, KCNN3, APOBEC3F, HSD17B11, CARMIL2, BCL2L14, NLRC5, DTX3L, ABI3, DNASE1L3, CXCR4, KYNU, DNAJC5B, DENND1C, WAS, PBX4, TAP2, RAB39B, ELMO1, WIPF1, SH3KBP1, IFI6, GHRL, COL19A1, SEMA7A, HLA-DRB5, NCF1, CCL11, PIK3CD, ARHGAP4, APOBR, CD6, ALDH1A1, NLRP3, ENTPD1, PLCG2, SLAMF7, KLRG1, GFI1, S100A4, CD3G, CCDC88A, GZMM, PARP15, PLCL2, FKBP11, CLNK, LY9, GLT1D1, RNASE2, P2RY14, AOAH, BANK1, SLFN12L, CD7, PLTP, RNF19B, DERL3, MS4A1, RASGRP2, LYSMD2, EML4, PARP8, SIGLEC9, IRF9, XAF1, PLEKHO1, CTSS, CACNA1E, C1QC, KIF21B, PIM2, PLA2G7, CD70, VSIG4, AFF1, C1orf54, GMFG, NCKAP1L, PIK3AP1, MATK, TIPE2, PSMB8, PIK3R6, CARD16, ARHGAP24, MAB21L4, BIN2, PLAC8, HIVEP2, HLA-DMB, ELF4, RGS1, HLA-DOA, SH3BGRL3, CSF2RA, ADGRE5, ARHGAP30, ABCC4, TASL, APBB1IP, NECAP2, GALM, LAG3, IL2RG, WNT2, SLAMF1, MMP9, CD3D, CD84, FPR3, TMEM86A, LPXN, IL23A, CD1B, PTPN22, DPEP2, ACP5, PLEK, ARPC1B, FUCA1, CD27, GIMAP8, KLRF1, STX11, IFIT2, CD96, MAPRE2, C5AR1, NLRC3, SLFN11, CTSH, LYL1, GABRA3, HLA-DMA, MYO1F, MEF2C, ACSL5, CD3E, ZNF831, FCRLA, SP140L, ASGR2, ALOX5AP, BIRC3, PSTPIP1, BATF2, KLRC1, EGFL6, TBC1D2B, SMAP2, VSTM2L, GNG2, GZMA, P2RX5, APOBEC3C, DRAM1, RIGI, CARD9, CYBA, TPK1, FOXN2, SP110, CTSB, DTHD1, ADAM28, IL1R2, RNASE6, ARHGAP15, SLA, CD48, RFTN1, SIRPG, ZNF683, NTNG2, AGAP2, CXCR6, CAMK4, PARVG, IL2RA, COL4A4, TNFRSF14, SAMD9, THEMIS, UBA7, COTL1, PLEKHA2, EPHB2, TCF7, ITGAX, MPP1, RGS19, CR1, PTGER4, ADGRE2, GIMAP4, SGTB, HLA-DOB, IL7, SPN, NPC2, FOXP3, RAB42, PTPRO, ST8SIA4, PLCB2, MEI1, MAP3K14, IKZF1, TLR4, IGSF6, TMEM51, IL7R, ATP8A1, CLIC3, PLA1A, ADAMDEC1, DOCK11, TLR7, HCK, P2RY8, LILRB1, RELB, ICOS, ETV7, FCHO1, DOK3, B2M, CTSC, CORO1A, IL4R, CCDC88B, HLA-E, NR1H3, CEP120, VNN2, SAMHD1, CYTH1, EMP3, P2RX1, CD300A, LILRA4, NLRC4, MAP4K1, VPREB3, SLC2A5, SELPLG, EVI2B, PLEKHO2, APOL4, FLVCR2, RIN3, ARHGAP25, CR2, OAS2, RASAL3, MYO7A, SAMD9L, MS4A6A, LIMD2, CCR5, WDR81, SAMSN1, REC8, GBP5, EBI3, C3, GNGT2, TRAF1, ITGAL, MPEG1, DEF6, CD79A, CST3, FYN, FCN1, PRKCH, MAN2B1, LYN, VAV1, MARCKS, PSME2, DUSP2, PECAM1, ARSB, TFEC, ZBP1, ZEB2, IFIT3, CD37, SIGLEC12, STAT1, GRAP, EAF2, JCHAIN, SLAMF6, SLC7A7, LPAR6, TMEM176B, GPR171, CLEC17A, IRF1, MFNG, ALPK2, HHEX, PLAAT4, TCN2, ZNF267, MAL, GLRX, LAPTM5, NKG7, IRF8, HLA-DQB2, P2RX7, RELT, ERMN, STK4, GNLY, CD274, MRC1, TMEM273, TNFRSF9, CCL4, PTGIR, BTN2A2, PIK3CG, CLIC2, CMPK2, FERMT3, TMEM266, RHOG, KLHDC7B, MLKL, JAK3, TMC6, TBX21, CLEC2B, LGALS2, CD19, SOCS1, CD33, FCRL5, AGMAT, SCML4, IRF7, FMNL3, CLEC10A, IFFO1, HLA-DPA1, SLC9A9, IL21R, LAT2, GIMAP5, ARRB2, KCNA3, JAK2, POU2AF1, HSD11B1, CD163, FCGR2C, HTRA4, SHISAL2A, DAPP1, CCL17, LBH, HLA-DRB1, GPR132, MSR1, TLR8, RSAD2, LIME1, NFE2L3, TDO2, IL27RA, LGI2, TSPAN32, CD226, CD200R1, DOCK8, IL10, HLA-F, IL4I1, FMNL1, APOE, SH2D3C, IFNG, PTPN7, PARP12, TOX2, BLK, SLA2, NCF2, SAMD3, GBP1, TYROBP, HLA-DQA1, CD72, SIT1, FCMR, CD28, PYHIN1, CD52, TOGARAM2, SYK, CATSPER1, HAVCR2, SPNS3, FCGR3A, PTGDS, JAML, CST7, MX1, GIMAP6, RAB33A, SP140, CD40, SLC36A1, LONRF3, CFLAR, CD83, ZNF438, ICAM3, CSK, STAT4, CHST11, NCR3, SYNE1
